Paper: PMC7445288 (part 3 of 3)
Source: Rummagene, which extracts columns of genes from supplementary tables. Genes are given as human symbols even where the study used another organism, and not in the table's order.

Column: 41467_2020_17880_MOESM6_ESM.xlsx-Unpaired_Mutations_GBC-Unnamed_15
Caption: cell lines. In addition, we surveyed pre-cancerous gallbladder tissue samples from 23 cholecystitis cases, 1**4**  Supplementary Data 4
Genes (1654): ABCA13, ABCA3, ABCA4, ABCA8, ABCB1, ABCB4, ABCC2, ABCG5, ABO, ABTB2, ACBD3, ACIN1, ACOT1, ACP3, ACRBP, ACSL5, ACSM4, ACTL9, ACVR1B, ADAM8, ADAMDEC1, ADAMTS18, ADAMTS2, ADAMTS8, ADAMTS9, ADAMTSL4, ADAP1, ADAR, ADCK5, ADCY1, ADCY3, ADCY8, ADD3, ADGRA2, ADGRE1, ADGRG6, ADK, AFAP1L1, AFF3, AFF4, AFG2A, AGAP4, AGAP6, AGAP9, AGBL4, AHCTF1, AHNAK2, AIG1, AK7, AKAP10, AKAP11, AKAP13, AKAP3, AKAP4, AKAP9, AKNA, AKR1D1, AKR7L, ALDH16A1, ALK, ALKBH7, ALLC, ALOX12, ALOX15B, ALOXE3, ALPK3, ALS2CL, AMFR, ANAPC16, ANAPC4, ANGPT4, ANK3, ANKAR, ANKFY1, ANKRD12, ANKRD17, ANKRD18A, ANKRD26, ANKRD27, ANKRD30A, ANKRD50, ANKRD62, ANKZF1, ANLN, ANO1, ANO2, AOC2, AP2A1, AP3D1, AP5S1, APC, APLNR, APOA4, APOB, APOBEC3B, APOL4, APTX, ARAP3, ARHGAP24, ARHGAP45, ARHGEF12, ARHGEF28, ARID1A, ARID2, ARMC3, ARNT, ARSF, ARSK, ASAH1, ASB16, ASPM, ASTL, ASXL1, ATAD3C, ATF7IP, ATM, ATN1, ATOSA, ATP11A, ATP1A4, ATP2A1, ATP2A3, ATP5IF1, ATP5MC3, ATP6V0A2, ATP6V1B1, ATPSCKMT, ATRX, ATXN2, AVPR1B, AXIN2, AXL, AZIN2, BACH1, BANP, BAP1, BARX2, BAZ2A, BCL11A, BCL9, BCLAF1, BDNF, BICDL1, BLM, BMP6, BMPER, BMS1, BPIFA2, BPIFB6, BPIFC, BRCA2, BRINP2, BRPF3, BRS3, BSDC1, BSPH1, BTBD3, BTN2A1, BTN3A2, BTNL3, C11orf42, C12orf57, C14orf93, C19orf47, C1QC, C7, C8orf34, CA14, CA5B, CA9, CABIN1, CACNA1D, CACNA1G, CACNA1H, CACNA2D1, CACNA2D3, CAD, CALHM2, CAMTA1, CAMTA2, CAND2, CAPN11, CAPN9, CARD11, CARD6, CARM1, CASP8AP2, CASTOR2, CBLB, CBLN1, CC2D2A, CCDC122, CCDC141, CCDC175, CCDC88A, CCDC89, CCL11, CCN6, CCNF, CCNT1, CCP110, CCR9, CCSER1, CCT2, CCT8L2, CD109, CD226, CD24, CD74, CDADC1, CDH18, CDH23, CDH26, CDH8, CDHR3, CDK11A, CDK13, CDK18, CDKN2A, CEACAM16, CEACAM5, CEACAM7, CELA1, CELSR1, CEMIP, CEP126, CEP128, CEP192, CEP78, CEP85, CEP97, CERS2, CFAP107, CFAP263, CFAP44, CFAP47, CFAP53, CFAP61, CFAP65, CFAP77, CFH, CFHR3, CHAD, CHD1, CHD5, CHD6, CHMP7, CHPF2, CHRNA10, CHRNA3, CHRNG, CHST9, CHSY3, CIB2, CIMIP6, CIMIP7, CIRBP, CKAP2L, CKMT2, CLASP1, CLASRP, CLCC1, CLDN19, CLEC12B, CLOCK, CMBL, CMC1, CMTM8, CMTR2, CMYA5, CNDP2, CNGA3, CNGA4, CNNM1, CNOT10, CNTF, CNTN5, CNTNAP3, CNTNAP3B, CNTRL, COA6, COBL, COBLL1, COG3, COG6, COL11A1, COL12A1, COL14A1, COL15A1, COL1A1, COL22A1, COL23A1, COL27A1, COL28A1, COL2A1, COL3A1, COL4A1, COL4A4, COL4A6, COL6A2, CORIN, COX10, CP, CPEB2, CPM, CPNE8, CPT1A, CR1, CRACR2B, CRAT, CRB2, CRISPLD1, CRLF2, CRNKL1, CRNN, CRY1, CRYBB3, CRYZ, CSAD, CSAG1, CSDE1, CSF3, CSMD1, CSMD2, CSMD3, CSNK2A1, CSPP1, CST2, CSTF2, CTDSPL2, CTNNB1, CTNS, CTTNBP2, CUBN, CUL1, CWH43, CXCL1, CXCR2, CYB561D2, CYLC1, CYP11A1, CYP2C19, CYP2E1, CYP2F1, CYP3A7-CYP3A51P, CYP4F11, CYP4F12, CYTH1, DAAM1, DAB2, DACH1, DAGLA, DAW1, DCAF11, DCAF4, DCAF6, DCHS1, DCTN1, DDOST, DDX17, DDX28, DDX46, DDX60L, DENND2C, DENND4B, DENND5B, DEPTOR, DGCR6L, DGKE, DGKK, DHRS4, DHX35, DIDO1, DIP2B, DISP3, DLEC1, DMBT1, DMXL2, DNAAF9, DNAH11, DNAH12, DNAH17, DNAH2, DNAH5, DNAH6, DNAH7, DNAH9, DNAI2, DNAJA1, DNAJB9, DNAJC10, DNAJC17, DNAJC21, DNAJC9, DNTT, DOCK10, DOCK3, DOCK5, DOCK8, DOCK9, DOP1B, DPF3, DPP9, DPY19L2, DRD3, DSCAM, DSPP, DST, DTNB, DUOX2, DUSP11, DUSP5, DUSP9, DVL2, DVL3, DYNAP, DYNC1LI1, DYNC2H1, DYRK1A, DYSF, E2F3, E2F7, ECI2, ECM1, EDNRA, EEPD1, EFCAB6, EFCAB8, EGFR, EGLN2, EHHADH, EIF3A, EIF3K, EIF4ENIF1, EIF4G3, ELAC2, ELF3, ELOVL7, EMC1, EMID1, EMILIN2, ENAM, ENGASE, ENOSF1, ENPEP, ENPP7, ENTPD5, ENTPD7, EPB41, EPB41L3, EPB41L4A, EPB41L4B, EPCAM, EPHA1, EPHA8, EPHX2, EPHX3, EPS8, EPYC, ERAL1, ERAP1, ERBB2, ERBB3, ERC1, ERGIC2, ERICH1, ESAM, ESS2, ETS2, ETV2, EVI5, EXO1, EXT2, EYS, F5, F8, FABP9, FAM110B, FAM135A, FAM135B, FAM161A, FAM161B, FAM171A1, FAM184B, FAM185A, FAM186B, FAM217A, FAM234A, FAM47C, FAM53A, FAM81B, FANCI, FANCM, FARP1, FASTKD2, FAT1, FAT2, FAT3, FAT4, FBLN2, FBLN7, FBN2, FBXO30, FBXO31, FCGBP, FCHO2, FCRL2, FCRL5, FDFT1, FEM1B, FES, FGD5, FGL1, FGR, FHIP2B, FHL2, FILIP1L, FIRRM, FKTN, FLG, FLNB, FLT4, FLVCR1, FMNL3, FMO3, FMO5, FNDC4, FOXA1, FOXD4L4, FOXN4, FOXO4, FPGT, FRAS1, FREM1, FREM3, FRG2C, FRMD4B, FRMPD4, FRS2, FSIP2, FTSJ3, FUS, FUT1, FZD5, G3BP1, GABRA3, GABRB2, GABRB3, GABRD, GABRE, GABRQ, GABRR1, GAL3ST3, GANC, GAS2L3, GATA4, GBP1, GBP6, GCA, GCN1, GCNA, GFM2, GGT5, GIPC2, GJA10, GJB4, GJC1, GLA, GLB1, GLCCI1, GLDN, GLG1, GLI2, GLI3, GLIPR1, GLYATL3, GLYCTK, GNA14, GNAT1, GNGT1, GNL2, GOLGA5, GP1BA, GPAM, GPAT4, GPC3, GPR176, GPR180, GPR21, GPR26, GPR65, GPRC5A, GPRC6A, GPRIN1, GPRIN2, GPRIN3, GPSM2, GRAMD1B, GRAMD4, GRIN2D, GRM1, GRM2, GSE1, GSN, GSTO2, GSX1, GTF2F1, GTF2IRD2, GUCY2C, GZF1, H1-3, H2AJ, H2BC14, H2BC3, H2BC6, H4C9, HACL2, HADHB, HAUS1, HAUS6, HCRTR2, HDAC4, HDAC5, HEATR1, HEATR5B, HEG1, HELLS, HELZ, HELZ2, HEMGN, HGH1, HIF1A, HIF3A, HIP1, HIPK3, HK3, HLCS, HMGXB3, HNF1A, HOXD8, HP1BP3, HPF1, HPR, HPS1, HPS3, HRC, HRG, HSD17B3, HSD17B6, HSPG2, HSPH1, HTR3C, HYAL3, HYPK, ICAM1, ICE1, IFNA14, IFT140, IFT38, IGSF1, IGSF22, IHO1, IL12B, IL17F, IL17RD, IL1R1, IL31RA, IL36B, IL36R, IL5, IMPG2, INHBB, INKA2, INPP4A, INPP5F, INSRR, INTS9, INTU, IQUB, IRAK3, IRF5, ITCH, ITGA1, ITGA6, ITGA7, ITGA9, ITGAL, ITGB2, ITGB4, ITIH4, ITPKC, ITPR1, ITPR3, ITPRID1, ITPRID2, ITSN2, IWS1, KALRN, KAT6B, KAT8, KCNA3, KCNA4, KCNA5, KCNJ10, KCNJ8, KCNK15, KCNN2, KCNQ3, KCNS2, KCNV1, KCTD19, KDF1, KDM2B, KDR, KIAA0586, KIAA0930, KIAA1217, KIAA1549, KIAA1671, KIF16B, KIF1C, KIF24, KIF27, KIF9, KIFC3, KIRREL2, KLC3, KLHL20, KLHL30, KLHL40, KLK7, KNDC1, KPNA1, KPNA4, KPNB1, KRAS, KREMEN1, KRT1, KRT75, KRT80, KRTAP10-11, KRTAP10-4, KRTAP10-7, KRTAP10-8, KRTAP13-1, KRTAP19-2, KRTAP4-2, KRTAP4-5, KTN1, L1CAM, LAMA1, LAMA5, LAMB1, LAMB3, LAMTOR4, LANCL1, LARGE2, LARP1, LCE3E, LDB3, LEPR, LGALS3, LGALS8, LGMN, LHB, LIFR, LIG1, LIG3, LIMD1, LIMK1, LIPG, LMO1, LMTK2, LOXHD1, LOXL1, LOXL2, LRFN5, LRIG1, LRP1, LRR1, LRRC31, LRRC34, LRRC43, LRRC56, LRRC66, LRRIQ1, LRRK1, LRRK2, LRRTM4, LRSAM1, LRTM3, LSP1, LTBP2, LY75-CD302, LYZL2, M6PR, MACF1, MAEA, MAGEA1, MAGEA3, MAGEA4, MAGEB1, MAGEB6, MAGEC1, MAGEE1, MAGEE2, MAK, MALRD1, MAML1, MAN2B2, MAP1A, MAP3K21, MAP3K5, MAP7D1, MAP7D3, MARCHF7, MAT2B, MBD2, MBD5, MCC, MCM3, MDH2, ME1, MED1, MED13L, MED14, MEGF6, MEI1, MEP1B, MEPCE, MEPE, MERTK, METAP1, MFAP3L, MFSD1, MICAL1, MIIP, MINPP1, MIOS, MKI67, MLF1, MLH3, MMP10, MMRN1, MMS22L, MON2, MORC1, MOV10, MPHOSPH10, MRC1, MRC2, MROH1, MROH5, MROH9, MRPL15, MRPS30, MRTFB, MSH6, MSRA, MSRB3, MSX1, MTA3, MTCL1, MTCP1, MTF1, MTG2, MTMR12, MTRF1L, MTRR, MTUS1, MUC1, MUC16, MUC17, MUC5AC, MUC7, MXD1, MXRA5, MYBPC3, MYH10, MYH15, MYH6, MYO15A, MYO18A, MYO7B, MYO9A, MYO9B, MYOCD, MYOF, MYORG, MYPN, MYRIP, MZT2B, NAA16, NAF1, NAGLU, NAIF1, NANOGP8, NASP, NAT1, NAT8, NAV1, NAV2, NAV3, NBEAL1, NBEAL2, NBPF9, NCF1, NCKAP1, NCKAP5, NCOA4, NDFIP2, NDRG3, NECTIN2, NEFH, NEFM, NEGR1, NEIL1, NEIL3, NEK3, NES, NFAM1, NFASC, NFATC2IP, NFE2L2, NHSL3, NIPBL, NIT1, NLRC4, NLRC5, NLRP3, NMBR, NMRK1, NMUR1, NOB1, NOD2, NOL10, NOP16, NOS1, NOTCH2, NPC1L1, NPIPB2, NPNT, NPY4R, NQO2, NR1H3, NR5A2, NRAP, NRG1, NRXN3, NSD3, NT5C1B-RDH14, NUDT17, NUGGC, NUP188, NUP43, NUP58, NUP93, NXT2, ODAD1, OIT3, OLFML2B, OLFML3, OMG, OR10A2, OR10A5, OR10AD1, OR10G2, OR10J1, OR1L4, OR2AJ1, OR2AK2, OR2M7, OR2V1, OR4A5, OR4C13, OR4C46, OR4C6, OR4D11, OR4K17, OR4S1, OR51B4, OR51B6, OR51G1, OR52E5, OR52L1, OR52N1, OR56A3, OR5D14, OR5M11, OR5M3, OR5M8, OR6K2, OR6P1, OR8H2, OSBP2, OSGEPL1, OTOG, OTUD6B, OVCH1, OVCH2, OVGP1, P3H2, PACSIN3, PADI3, PAGE2, PAIP2B, PALM, PAN2, PANK2, PAPLN, PAPPA2, PAPSS1, PAPSS2, PARD3, PARP10, PARP4, PASD1, PAX7, PBRM1, PC, PCCA, PCCB, PCDH15, PCDH17, PCDH20, PCDHA1, PCDHA13, PCDHA6, PCDHA7, PCDHA8, PCDHAC1, PCDHB11, PCDHB12, PCDHGA3, PCDHGA5, PCDHGB3, PCED1A, PCLO, PCM1, PCNA, PCNT, PCNX3, PCTP, PDCD1LG2, PDCL3, PDE11A, PDE12, PDE6B, PDE7A, PDZD2, PDZK1, PEAK1, PEG3, PEX1, PEX13, PFKFB1, PGLYRP3, PGM2L1, PHC1, PHKB, PHLDB2, PHLDB3, PHLPP2, PHTF2, PIGO, PIGZ, PIK3C3, PIK3CA, PIK3CB, PIK3R2, PIP4K2C, PIP5K1B, PITPNM1, PKD1, PKD1L1, PKD1L3, PKD2, PKHD1, PLA2G4F, PLA2R1, PLBD1, PLCH1, PLD2, PLD4, PLEC, PLEKHA4, PLEKHB2, PLIN4, PLPPR4, PLXNA1, PLXNB1, PMEL, PNN, PNPLA7, POLL, POLQ, POLR1B, POLR2A, POLR3F, POP1, POPDC3, PP2D1, PPEF2, PPFIA2, PPP1R26, PPP1R3A, PPP1R3B, PPP1R3E, PPP2R1B, PPP2R2D, PPP4R3B, PPRC1, PRAMEF14, PRAMEF15, PRAMEF9, PRDM15, PRDM2, PREP, PREPL, PRG4, PRKCA, PRKD3, PRMT3, PROC, PROS1, PROX1, PROX2, PRPS1L1, PRR12, PRRT3, PRSS36, PRUNE2, PRX, PSD2, PSG2, PSG3, PSG7, PSG8, PSIP1, PSMA8, PSMD7, PSMG2, PTCH1, PTCHD1, PTGES2, PTGR2, PTH2R, PTK2B, PTPN12, PTPN14, PTPN22, PTPRB, PTPRD, PTPRG, PTPRH, PTPRN, PTPRN2, PTPRS, PTPRZ1, PWP2, PXDNL, PXYLP1, RAB11FIP1, RAB19, RAB27A, RAB40A, RABGAP1, RAD1, RAD50, RAD51C, RAF1, RANBP6, RASAL1, RASAL2, RASGEF1C, RB1, RBAK-RBAKDN, RBM10, RBM20, RBM23, RBM28, RBM33, RBMXL3, RBP3, RCC1L, RECK, REL, RELL2, REPIN1, RESF1, REV1, REXO1, RFLNB, RFX1, RGL1, RGL3, RGS3, RHBDF1, RHOH, RHOXF2, RHPN2, RIC1, RIC3, RIMS2, RIMS3, RIPK4, RIPOR1, RIT1, RLF, RNF139, RNF144B, RNF217, RNF43, ROBO2, ROBO4, ROR2, RP1L1, RPAP1, RPL10, RPL11, RPL14, RPL9, RPS6KA1, RPTN, RPUSD3, RREB1, RRP12, RRP15, RRP8, RSBN1L, RSKR, RSPH6A, RSPRY1, RTKN2, RTN3, RTN4RL1, RTRAF, RUFY4, RUNX1T1, RUNX2, RYR1, RYR2, S100A16, SAA2-SAA4, SACK1B, SACK1D, SALL2, SAMD9, SAMD9L, SAP30BP, SART3, SASS6, SBNO1, SCFD2, SCGN, SCN10A, SCN2A, SCN4A, SCN5A, SCN7A, SDHC, SEC14L5, SEC23B, SEC24C, SEC31B, SEL1L2, SELPLG, SEMA3G, SEMA4C, SEMA5B, SEMA6A, SENP6, SERINC2, SERPINA4, SERPINB9, SETBP1, SEZ6L, SF3B1, SFN, SFXN3, SGCA, SGK1, SGSM2, SH2B3, SHANK2, SHISA2, SHISA5, SHTN1, SIAE, SIM1, SIRPB1, SIX4, SKP2, SLAMF7, SLC12A3, SLC13A1, SLC16A12, SLC22A10, SLC22A15, SLC22A5, SLC25A10, SLC26A4, SLC26A8, SLC2A10, SLC30A10, SLC34A1, SLC35F2, SLC46A3, SLC47A2, SLC5A6, SLC6A4, SLC7A9, SLC9A2, SLC9A3, SLCO1B3, SLCO1B3-SLCO1B7, SLCO6A1, SLITRK5, SLU7, SMARCA1, SMG5, SMIM7, SMPD4, SNAP91, SNED1, SNRNP200, SNTB2, SNX13, SOCS5, SOX18, SP110, SP140, SP4, SPANXB1, SPATA31A6, SPATA31A7, SPATA31D1, SPATA31F1, SPATA31H1, SPDYE1, SPEN, SPINK7, SPMAP2, SPTA1, SPTAN1, SPTBN1, SPTBN2, SPTSSB, SRMS, SRPRA, SRPX, SRRM1, SRRM3, SSNA1, SSTR1, SSTR4, SSX7, ST3GAL6, ST6GALNAC6, ST7, ST8SIA3, ST8SIA6, STAB2, STARD4, STARD9, STK11, STK11IP, STK16, STK3, STK33, STMN4, STX12, STX19, STXBP5L, SUPT16H, SURF6, SUSD2, SVEP1, SVIL, SVOPL, SWT1, SYCP3, SYNE1, SYNE2, SYNE3, SYT12, SYT14, SYT5, SYT6, SYT9, TAAR9, TAC3, TAF10, TAF2, TAF3, TAF5L, TANC1, TAS1R1, TAS1R2, TAS1R3, TAS2R39, TASOR, TATDN2, TAX1BP1, TBL1XR1, TBX5, TCEAL3, TCHH, TCHHL1, TCN1, TDRD12, TDRD15, TDRD6, TEAD4, TECPR2, TECTA, TEDDM1, TENM4, TEP1, TERT, TET2, TEX14, TEX2, TGFBR2, TGM6, THBS4, THPO, THSD7B, TIAM1, TICRR, TIMM44, TLK1, TLN2, TMC8, TMCO4, TMEM109, TMEM131L, TMEM132D, TMEM184B, TMEM225, TMEM236, TMEM255A, TMEM260, TMEM43, TMEM87A, TMIGD2, TMPRSS4, TMTC4, TNC, TNFRSF11B, TNIP1, TNN, TNR, TNRC6A, TONSL, TOP2A, TOPAZ1, TP53, TPD52L3, TPMT, TPR, TPRG1, TPTE, TRANK1, TRAPPC11, TRAPPC3L, TRDN, TRIM24, TRIM46, TRIM49, TRIM5, TRIM60, TRIM64C, TRIM68, TRIM71, TRIM9, TRIP10, TRO, TRPC6, TRPM3, TRPV2, TRRAP, TRUB2, TSHZ2, TSKS, TSPAN10, TSPYL5, TSPYL6, TSR1, TSSK1B, TTC13, TTC6, TTLL10, TTN, TUB, TUBA3D, TUBA3E, TXNDC16, TYR, TYRO3, UBAC2, UBAP2, UBE2S, UBE3B, UBE3D, UBR4, UCP2, UGGT1, UGT2B28, UGT2B7, ULK1, UMOD, UNC13D, UNC45B, UNC5B, UNC5D, UNC80, UPK3A, UROS, USH1G, USH2A, USP10, USP11, USP13, USP16, USP28, USP31, USP37, USP6, UTP14A, UTP20, UXS1, VANGL2, VEZF1, VIL1, VILL, VNN1, VPS13C, VPS18, VPS35, VPS51, VSIG1, WARS2, WASF2, WDFY4, WDR20, WDR33, WDR45, WDR83OS, WDR90, WHRN, WNK1, WRAP73, WSCD1, WWC3, XAB2, XIRP2, XKR3, XKR5, XKR9, XPO1, XRRA1, XXYLT1, YPEL1, YWHAB, YY1AP1, ZAN, ZBBX, ZBTB40, ZBTB41, ZBTB46, ZC3H12A, ZC3H13, ZCCHC7, ZDBF2, ZDHHC11, ZFAND2A, ZFHX4, ZFP28, ZFP3, ZFP69, ZFPM2, ZGRF1, ZHX2, ZMYM6, ZNF16, ZNF160, ZNF182, ZNF197, ZNF2, ZNF208, ZNF226, ZNF229, ZNF236, ZNF248, ZNF285, ZNF292, ZNF35, ZNF354C, ZNF385C, ZNF407, ZNF410, ZNF425, ZNF445, ZNF449, ZNF462, ZNF488, ZNF496, ZNF507, ZNF518A, ZNF525, ZNF530, ZNF536, ZNF541, ZNF546, ZNF566, ZNF573, ZNF615, ZNF616, ZNF618, ZNF620, ZNF622, ZNF626, ZNF638, ZNF667, ZNF684, ZNF699, ZNF71, ZNF710, ZNF714, ZNF716, ZNF718, ZNF721, ZNF730, ZNF77, ZNF792, ZNF804A, ZNF814, ZNF816, ZNF827, ZNF83, ZNF830, ZNF846, ZNF850, ZNF91, ZNRF3, ZRANB3, ZSCAN1, ZSCAN20, ZSCAN30, ZSCAN5B, ZSWIM3, ZSWIM4, ZUP1

Column: 41467_2020_17880_MOESM13_ESM.xlsx-Predicted_Neoantigens-Unnamed_2
Caption: predicted high-affinity MHC Class I binding neoantigen peptides (IC50 < 500 nm) (Supplementary Data **11**)  Supplementary Data 11
Genes (1339): A1BG, A2ML1, ABCA12, ABCA13, ABCA2, ABCA6, ABCB1, ABCG8, ABHD6, ABL1, ABO, ACAA1, ACP6, ACRBP, ACSF3, ACSM6, ACTL6A, ACTMAP, ACTN4, ACTR1B, ADAM28, ADAM8, ADAMTS1, ADAMTS16, ADAMTS9, ADAMTSL4, ADCY1, ADCY3, ADCY7, ADGRB1, ADGRL2, ADGRL3, ADGRV1, ADIPOR2, ADRM1, AFG1L, AFTPH, AGBL5, AGTPBP1, AHCYL1, AHNAK, AHNAK2, AHRR, AKAP9, AKR1C2, AKR7A2, ALDH3B1, ALG5, ALMS1, ALS2CL, AMDHD2, AMFR, ANGPTL2, ANKIB1, ANKRD11, ANKRD12, ANKRD17, ANKRD54, ANKRD9, ANKS6, ANO1, ANTXR2, ANXA6, AOPEP, AP1G2, AP3D1, AP5M1, APC, APC2, APOA5, APOL2, AQP3, ARAP1, ARAP2, ARFGAP2, ARFGEF1, ARFRP1, ARHGAP33, ARHGAP5, ARHGEF2, ARHGEF38, ARHGEF40, ARID1A, ARID1B, ARID2, ARID4A, ARID4B, ARL13B, ARL4A, ARMC8, ASIC1, ASPSCR1, ASRGL1, ASXL2, ATF5, ATF7IP, ATG9B, ATIC, ATL2, ATP13A2, ATP1A1, ATP1B1, ATP1B3, ATP2C2, ATP5F1B, ATP6V1B1, ATP7B, ATP8A1, ATP8B1, ATRN, ATXN1, ATXN2L, AUTS2, AXIN1, AXIN2, B3GALNT2, B3GNT3, B3GNT5, BAHCC1, BANP, BARD1, BAZ1A, BAZ1B, BCL11A, BCL11B, BCLAF3, BICRA, BIRC3, BIVM, BKGD, BLTP1, BLVRB, BOK, BOLA1, BPHL, BPIFB1, BRAF, BRCA2, BRD10, BTN2A2, BUD23, C1orf122, C2CD3, C2orf42, C3orf49, C5, C8orf58, CACHD1, CACNA1H, CADPS, CAP2, CAPN13, CAPN9, CARD10, CARD11, CARD16, CARNMT1, CASKIN1, CASP1, CATSPERE, CBR1, CCDC66, CCDC8, CCNF, CD109, CD82, CDADC1, CDC123, CDC25C, CDC42BPA, CDC42BPG, CDH12, CDHR2, CDK12, CDKN1B, CDKN2A, CEACAM19, CEACAM7, CELA3A, CELSR3, CEP135, CEP170B, CEP295, CEP70, CEP95, CFAP36, CFAP45, CFAP57, CFTR, CGNL1, CGREF1, CHD4, CHD6, CHD7, CHD8, CHPF, CHRM3, CIMIP2C, CIP2A, CKAP5, CLBA1, CLCN1, CLCN7, CLEC16A, CLHC1, CLRN3, CLTC, CLUH, CMIP, CMTM3, CNNM1, CNOT1, CNP, COL14A1, COL22A1, COL28A1, COL7A1, CORO1B, COX11, COX18, CPA2, CPEB2, CPLANE1, CPNE9, CPSF4, CPT1B, CPVL, CREB3L4, CREBBP, CRTC1, CRYBG3, CSE1L, CSGALNACT1, CSRNP2, CTC1, CTH, CTNNA2, CTNNB1, CTNND1, CTNND2, CTRL, CTSD, CTSH, CTTNBP2, CUL1, CUL9, CYC1, CYFIP2, CYP2C18, CYP2R1, CYP2W1, CYP3A5, CYP4F12, CYP4V2, DAAM2, DALRD3, DAPK2, DCAF11, DCAF12, DCAF15, DCAF8, DCPS, DCTN1, DCTN3, DCTPP1, DDB1, DDRGK1, DDX17, DDX3X, DDX46, DDX47, DDX54, DENND1B, DENND4B, DENND4C, DENND5A, DEPDC1B, DEPTOR, DET1, DGCR2, DGKA, DGKH, DHRS4, DHX15, DHX35, DHX57, DHX58, DHX9, DIAPH3, DIP2A, DIPK1B, DIS3L, DISP1, DMD, DMXL2, DNAAF5, DNAAF9, DNAH5, DNAH6, DNAJB12, DNAJC13, DNAJC22, DND1, DOCK1, DOCK10, DOCK5, DOCK8, DOCK9, DOP1B, DPH7, DPYD, DRC2, DRC3, DRG1, DROSHA, DSN1, DST, DTNB, DUSP1, DUSP5, DYNC2H1, EBF4, ECEL1, ECI2, ECM1, ECPAS, EEF1G, EEIG2, EGLN3, EGR2, EHF, EIF2S3, EIF3B, ELF3, ELK4, ELOVL1, ELOVL4, EMC1, EMILIN2, EML4, EMP2, ENOSF1, ENPP4, EP400, EPB41, EPB41L5, EPCAM, EPHA2, EPHB4, EPN2, EPN3, EPRS1, EPS8L2, ERAP1, ERBB2, ERBB3, ERCC8, ERF, ERGIC2, ERRFI1, ESPL1, ETS1, ETV6, EVI5L, EXOC3L4, EXOSC9, EXTL3, EYA2, EYA3, EZR, F2R, FAAP24, FADS3, FAM111B, FAM120A, FAM151A, FAM193A, FAM234B, FAM53A, FAM81B, FANCA, FANCD2, FARP1, FARP2, FARS2, FASN, FASTK, FASTKD5, FAT4, FBH1, FBXO2, FBXO21, FBXO41, FCGBP, FCGRT, FER1L6, FERRY3, FES, FFAR2, FGFR2, FGFR3, FHOD1, FIBCD1, FLCN, FNIP2, FOCAD, FOSB, FOXA3, FOXO4, FOXRED2, FRAS1, FREM2, FRMD8, FRYL, FSIP2, FZD5, FZD6, FZR1, GAB1, GABRB3, GAD1, GALC, GALE, GALNT1, GALNT12, GALNT2, GALNT3, GAN, GAPVD1, GBF1, GC, GCC1, GCLC, GCN1, GDAP1, GDPD4, GGA3, GINS4, GJB1, GJB5, GMPPA, GNB1, GNB5, GNPDA2, GOLGA1, GOLGB1, GOLIM4, GON4L, GPAA1, GPATCH2, GPR160, GPR180, GPX8, GRHL2, GSDMB, GSE1, GSTA3, GSTCD, GTF3C2, GUF1, H2BC11, H3-3B, H3C3, H4C8, HABP4, HACD3, HADHA, HDAC5, HDLBP, HECW1, HELB, HELZ2, HERC1, HEXD, HEXIM2, HHIPL2, HIC1, HIF1A, HIF1AN, HIKESHI, HIPK1, HIPK3, HIVEP1, HK2, HMOX1, HNF4G, HNRNPA2B1, HNRNPF, HOMEZ, HOXB13, HOXB3, HOXB7, HPS4, HPS6, HSD17B6, HSPA6, HSPA8, HSPBAP1, HSPG2, HTR1F, HTT, HUWE1, HYDIN, IARS1, IBTK, ICE1, IFNAR1, IFT140, IFT46, IFT52, IFT80, IGBP1, IKBKE, IL17RA, IL1R2, IL1RAP, IL31RA, IMP3, IMPDH1, INAVA, INHBA, INSR, IP6K1, IPO5, IPO9, IRF2BPL, IRS2, ITGAV, ITGB1BP1, ITGB4, ITGB6, ITGB8, ITPR1, ITSN1, JAZF1, JKAMP, JMJD7-PLA2G4B, KANSL2, KAT6B, KAT8, KATNIP, KBTBD4, KCMF1, KCND1, KCNG2, KCNH1, KCNK15, KCNK17, KCNS2, KCNS3, KCTD14, KCTD20, KCTD3, KCTD8, KDM4A, KDM6A, KDM6B, KIAA0753, KIAA1217, KIAA1549, KIAA1549L, KIAA1671, KIDINS220, KIF13A, KIF15, KIF18A, KIF27, KIFC2, KLC3, KLC4, KLF15, KLF5, KLF6, KLHL15, KLHL23, KLHL42, KLK6, KMT2A, KMT2B, KMT2C, KMT2D, KMT5B, KRAS, KRT7, LACTB, LAMA2, LARGE1, LARP6, LBR, LDLRAD4, LEMD3, LFNG, LIG1, LIPT1, LIPT2, LMAN2L, LMBRD1, LMO4, LMTK2, LMTK3, LNP1, LPCAT4, LRFN4, LRIG2, LRP1, LRP10, LRRC24, LRRC43, LRRC69, LRRK1, LRWD1, LSM6, LTA4H, LTBP4, LTF, LY75-CD302, LYSMD4, LYST, LZTS2, M6PR, MACF1, MAEA, MAGEF1, MAGI3, MALRD1, MAN2C1, MANF, MAP1S, MAP2K4, MAP2K7, MAP3K8, MAP4K3, MAP4K5, MAPK13, MAST2, MAT1A, MBD5, MBD6, MCL1, MCM2, MCM3AP, MCTP1, MCTP2, MCUR1, MDH2, MDN1, MED1, MED13, MED13L, MED14, MED17, MED21, MED25, MEGF8, MEPCE, METTL15, METTL2B, MFF, MICAL1, MICAL3, MICU2, MIDEAS, MIEN1, MINDY4, MKS1, MLLT3, MMP24, MOGAT3, MON1B, MORN1, MPHOSPH8, MPP2, MRAP2, MROH1, MROH7, MRPL32, MRPL44, MSLN, MTHFSD, MTMR3, MTOR, MTREX, MTRF1, MTRF1L, MTUS1, MUC1, MUC12, MUC13, MUC17, MUC3A, MUC5B, MX2, MXRA5, MYBBP1A, MYBPHL, MYCBP2, MYG1, MYL9, MYLK2, MYO15B, MYO18B, MYO1D, MYO7B, MYO9B, MYPN, MYRF, MZF1, N4BP1, N4BP2, NAA30, NAA40, NADK, NAIF1, NARS1, NARS2, NASP, NAT10, NATD1, NBPF9, NCAPH2, NCK1, NCLN, NCOA3, NCOR2, NDFIP2, NDST2, NDUFA10, NDUFAF1, NDUFV1, NEGR1, NEIL3, NEK10, NEK9, NELFA, NEMF, NEURL2, NF1, NFAM1, NFASC, NFKBIZ, NHLRC3, NHS, NISCH, NLN, NLRC5, NOC2L, NOP16, NOP2, NOP56, NOS3, NOX5, NQO1, NR1I3, NR2C2, NR2F1, NSD1, NSD3, NSMAF, NT5C, NUBP1, NUDT17, NUDT19, NUDT7, NUF2, NUMA1, NUMBL, NUP188, NUP58, NUP62, NUP85, NUP93, NWD1, NYNRIN, OBI1, OFD1, OGDH, OGT, OLFM4, OLFML3, OSBPL11, OSBPL2, OSGIN1, OSMR, OTUD5, OTUD7B, P2RY10, P3H3, P3H4, P4HA1, PABPC4, PACS2, PAF1, PAQR7, PARD3B, PATJ, PAXIP1, PC, PCDHB12, PCDHGB1, PCF11, PCID2, PCLAF, PCLO, PCNA, PCNX1, PCNX2, PCNX4, PDAP1, PDGFA, PDIA5, PDLIM7, PGAP3, PHF20, PHF21A, PHGR1, PHKG2, PHLDB2, PIAS2, PIEZO1, PIK3C2G, PIKFYVE, PIN1, PIP5K1B, PITPNM1, PKD1, PKHD1, PKMYT1, PKP4, PLA2R1, PLCG1, PLCH1, PLEC, PLEKHA6, PLEKHA7, PLEKHG1, PLEKHG4B, PLPP5, PLXDC2, PLXNB2, PLXND1, PMS1, PNN, PODXL, POFUT2, POGLUT2, POLDIP2, POLE, POLR1A, POLR2A, POMGNT2, POP1, PPARA, PPARD, PPFIA3, PPL, PPP1R12A, PPP1R13B, PPP1R13L, PPP1R21, PPP1R26, PPP1R3C, PPP1R3F, PPP2R3A, PPP2R5A, PPP4R3B, PPP5C, PPP6R3, PPRC1, PRDM11, PRDM16, PRDM2, PREP, PRIM1, PRKAB2, PRKCQ, PRKD2, PRR11, PRR12, PRR5, PRUNE1, PRX, PSIP1, PSMB5, PSMD3, PSME4, PSPH, PTCH1, PTGDR2, PTGES2, PTGS1, PTK2, PTK2B, PTPA, PTPN1, PTPN12, PTPRG, PTPRN2, PTPRS, PTPRT, PTPRU, PUS7, PXDNL, PXK, PYGB, PYGO2, PYROXD1, QPCTL, R3HCC1L, RAB19, RAB1A, RAB34, RAB6B, RABL6, RAD1, RAF1, RALGAPB, RANBP2, RASA1, RASL12, RASSF3, RBCK1, RBM10, RBM12, RBM19, RBM20, RBM23, RBM33, RBM42, RBM47, RBPMS, RCC2, REP15, RETSAT, REV1, RFX5, RGS14, RHOA, RHOBTB3, RHOU, RIMS2, RIN2, RIPK2, RIPK4, RLF, RNASEH2C, RNASEK, RNF123, RNF133, RNF213, RNF26, RNF40, ROCK2, RPGRIP1L, RPS6KA1, RPS6KA2, RPTOR, RPUSD2, RRAGC, RRAGD, RRAS, RRH, RSBN1L, RTBDN, RTCB, RTKN, RTN4, RTP4, RUFY2, RUNDC1, RWDD1, SAA2-SAA4, SACK1D, SACS, SALL4, SAMD4A, SAMHD1, SAMM50, SAP30L, SART1, SASS6, SATB2, SBF2, SCAP, SCAPER, SCARB1, SCFD2, SCN1B, SCN3A, SCN5A, SCUBE2, SCYL3, SDAD1, SDC4, SDF4, SEC11A, SEC14L2, SEC23IP, SEC31A, SEC61A1, SECISBP2, SECISBP2L, SEMA3C, SEMA6C, SERP2, SERTAD1, SETD1A, SETX, SF3A1, SF3B3, SGK1, SGMS1, SGSH, SH3BGRL3, SHANK2, SHISA5, SHROOM1, SHROOM3, SHROOM4, SI, SIDT2, SIPA1, SIPA1L3, SIRPB1, SKIC3, SKP2, SLC11A1, SLC12A4, SLC12A6, SLC12A9, SLC16A1, SLC17A4, SLC1A3, SLC22A23, SLC25A13, SLC25A24, SLC25A25, SLC25A32, SLC26A9, SLC28A2, SLC2A6, SLC2A8, SLC34A2, SLC35F2, SLC35G2, SLC38A10, SLC3A2, SLC43A1, SLC44A2, SLC67A2, SLC71A1, SLC7A2, SLCO3A1, SLMAP, SMAD4, SMARCA4, SMARCAD1, SMARCC2, SMARCD3, SMC2, SMG8, SMO, SMPD1, SNAPC4, SNTA1, SOCS5, SON, SORBS2, SOX9, SPAG16, SPATA20, SPG11, SPHK2, SPRED1, SPTAN1, SPTLC3, SRBD1, SREBF1, SRPRA, SRPRB, SRRT, ST8SIA2, STAG1, STARD13, STARD7, STARD9, STEAP3, STK11, STK36, STK40, STON1, STRBP, STX1A, STX3, STYXL1, SUPT5H, SUPV3L1, SUSD2, SYBU, SYTL1, SYTL2, TAC3, TACC2, TADA2B, TAF2, TAF8, TANC1, TANGO6, TAOK1, TAOK2, TARS1, TAS1R3, TASOR2, TATDN1, TBC1D14, TBC1D17, TBC1D2, TBC1D22B, TBC1D5, TBX18, TCAIM, TCF7, TCN1, TCN2, TCP1, TCP11L1, TDP1, TDRD3, TENM3, TENM4, TERT, TET3, TFAP2A, TFB1M, TFIP11, TGFBRAP1, TGIF1, THEMIS2, THSD7B, TIMM50, TLE2, TLN1, TM4SF4, TM7SF3, TMEM132A, TMEM18, TMEM190, TMEM200A, TMEM200B, TMEM229A, TMEM260, TMEM38A, TMEM87A, TNKS, TNPO3, TNRC6B, TNRC6C, TNS2, TOM1, TONSL, TP53, TPI1, TRADD, TRAF5, TRAPPC1, TRAPPC10, TRAPPC11, TRAPPC3, TRIM16, TRIM28, TRIM35, TRIM41, TRIM5, TRIM9, TRIOBP, TRIP12, TRIT1, TRMT13, TRPM2, TRRAP, TRUB2, TSLIG2, TSLIG3C, TSPAN10, TSPAN14, TTC3, TTC31, TTC39A, TTC6, TTLL1, TTN, TTYH3, TUBA1B, TUBAL3, TUBB4B, TUT1, TXNL1, TXNL4A, TYK2, UBAP2L, UBE2R2, UBE2Z, UBE3B, UBE3C, UBN1, UBR4, UBR5, UBXN8, UHRF1, UNC13D, USB1, USF1, USP24, USP28, USP30, USP34, USP35, USP47, USP7, USP9X, UTP25, UTRN, UVRAG, VCAN, VILL, VIPR1, VMAC, VPS13D, VPS26A, VPS35L, VPS36, VPS41, VPS53, VPS8, VWA1, WASL, WBP2, WDFY4, WDR19, WDR25, WDR27, WDR83, WDR83OS, WDTC1, WFIKKN2, WNK2, WNT10A, WWOX, XPO1, XPR1, XYLT1, YARS1, YIF1A, YPEL1, YTHDC2, YTHDF2, YTHDF3, YY1AP1, ZBED4, ZBED6, ZBED8L, ZBP1, ZBTB11, ZBTB26, ZBTB38, ZBTB40, ZBTB49, ZBTB7C, ZC3H12A, ZC3H14, ZC3H7A, ZCCHC14, ZDHHC11, ZDHHC12, ZDHHC8, ZFAND2A, ZFHX3, ZFR, ZFTRAF1, ZFX, ZFYVE19, ZFYVE26, ZFYVE9, ZG16, ZHX3, ZKSCAN7, ZKSCAN8, ZMYND8, ZNF134, ZNF20, ZNF207, ZNF224, ZNF229, ZNF232, ZNF239, ZNF264, ZNF285, ZNF292, ZNF304, ZNF318, ZNF333, ZNF337, ZNF33A, ZNF35, ZNF395, ZNF423, ZNF433, ZNF473, ZNF487, ZNF503, ZNF510, ZNF513, ZNF518A, ZNF524, ZNF564, ZNF571, ZNF572, ZNF579, ZNF580, ZNF584, ZNF587, ZNF587B, ZNF609, ZNF610, ZNF613, ZNF672, ZNF768, ZNF785, ZNF793, ZNF808, ZNF821, ZNF850, ZNF853, ZNF891, ZNFX1, ZNRF3, ZSCAN9, ZSWIM6, ZW10, ZZZ3
